Gene lists read by software from the paper's tables and supplementary files (Rummagene). Names were converted to human gene symbols, whatever the organism studied; row order is not kept.

Genes (46): ACLY, ACTA2, CCL1, PPARG, RSAD2, FASLG, PNPLA3, GATA4, ALDH1A1, PLIN2, GDF2, LRAT, ETS2, CXCL13, IL10, PDGFB, RSPO3, IRF1, IL10RB, FDPS, TIMP1, SOCS3, CCL5, ARG1, GATA6, SOCS1, TNF, FN1, MCL1, CCL17, HGF, SCD, IL1B, RBP1, CYP26A1, FDFT1, IRF2, PTK2, HMGCR, COL1A1, IL6, SPARCL1, CXCL9, ISG15, CYP3A4, CCND1
Column: mmc2.docx-4-Name

Genes (84): PCDHGB5, GJA5, KIF20A, SHISA2, SLAMF9, ADAMTSL1, LOX, FOSB, DHRS3, CALB2, CRYAB, SCRG1, H1-4, PECAM1, ALDH1A2, KANK3, FOXS1, DDIAS, DACH1, SULT1B1, H1-3, SACK1D, TNFSF10, COL5A3, ADGRB2, PLK1, SEMA3A, CTSS, PTGFR, SULT1E1, DENND2A, OPCML, DAAM2, LRRC15, MMP10, MT1X, KIT, PCDHGA12, FBLN2, PCDHGA3, NEK2, PIMREG, ATOH8, PODN, KCNE4, KCNAB1, FRRS1, FIBCD1, SLC16A13, DEPDC1, ID4, PCDHGC3, DKK1, ANXA3, CDKL4, VWA5A, AMTN, SPAG5, EXO1, TSPAN2, TMEM171, SKA1, IL1RAPL1, PSG5, CXCL2, DCHS1, ERCC6L, PPP1R14C, IGFBP3, ADAMTS14, DAPK2, PRXL2A, CRLF1, H1-5, LZTS1, PIEZO2, NEIL3, TEX26, SYTL2, TCN2, HS3ST5, CDCA8, SYT15, COLEC10
Column: mmc4.pdf-6-PLAU

Genes (48): FRRS1, PLK1, PCDHGA12, SHISA2, FOSB, SKA1, TNFSF10, CDKL4, DAPK2, KIT, PCDHGB5, PTGFR, DENND2A, SACK1D, DDIAS, ALDH1A2, CDCA8, HS3ST5, KCNE4, KIF20A, FIBCD1, KCNAB1, COL5A3, ANXA3, PIMREG, ADAMTSL1, DAAM2, ERCC6L, H1-5, SPAG5, SULT1B1, CXCL2, H1-3, ADAMTS14, SYTL2, PCDHGA3, AMTN, LRRC15, PRXL2A, LZTS1, H1-4, STXBP6, FOXS1, TSPAN2, CTSS, PCDHGC3, ATOH8, DEPDC1
Column: mmc4.pdf-7-SYT15

Paper: PMC12803900
